Source: Rummagene, which extracts columns of genes from supplementary tables. Genes are given as human symbols even where the study used another organism, and not in the table's order.

Genes (35): ANKRD52, ATP1B2, BCL2, BTG2, CABP7, CADM4, CDC42BPB, CFL1, CTDSP1, DLG4, DLST, DNAJB12, EMP1, FAIM2, FBXL19, FSTL4, FZD5, IGF2BP1, IGF2R, IL13, IL17REL, JAG1, KDM5C, KLF3, NLGN2, NPAS4, OAZ2, PDAP1, PPP2R5B, SOX2, SZT2, TGFBR3, WASF2, YWHAG, ZNF282
Column: 41419_2021_4053_MOESM1_ESM.docx-1-ensembl_gene_id; 41419_2021_4053_MOESM1_ESM.docx-1-hgnc_symbol
Caption: designed and synthesized by GenePhama (China) (Sequences of RNAs were presented in Supplementary Table **S3**)  Supplementary tables

Paper: PMC8349354
